Gene lists read by software from the paper's tables and supplementary files (Rummagene). Names were converted to human gene symbols, whatever the organism studied; row order is not kept.

Genes (7): CCL2, CCL5, CXCL10, IL15, IL1RN, IL2, IL6
Column: v1.xml-Table_II-Analyte

Paper: PMC5928499
